Paper: PMC11083848
Source: Rummagene, which extracts columns of genes from supplementary tables. Genes are given as human symbols even where the study used another organism, and not in the table's order.

Column: 12957_2024_Article_3402.nxml-Table_1-Gene
Genes (5): A2M, GAPDH, HSD17B6, LRRK2, MYH11
